Paper: PMC11718538
Source: Rummagene, which extracts columns of genes from supplementary tables. Genes are given as human symbols even where the study used another organism, and not in the table's order.

Column: mg4c00042.nxml-Table_1-Unnamed_0; mg4c00042.nxml-Table_2-Unnamed_0; mg4c00042_si_001.pdf-0-Polymer
Genes (6): SERPINB1, PI3, SERPINE2, SERPINB6, SERPINA4, SERPINB5
